Paper: PMC5575942 (part 1 of 3)
Gene lists read by software from the paper's tables and supplementary files (Rummagene). Names were converted to human gene symbols, whatever the organism studied; row order is not kept.

Column: 13073_2017_464_MOESM1_ESM.xlsx-Table_S2-Unnamed_2
Caption: sequenced cancers in The Cancer Genome Atlas (TCGA)) for seven melanoma samples (Additional file **1**)  Supplementary Tables S1–S12. (XLSX 427 kb)
Genes (79): WWTR1, JUND, MBD3, ZC3H8, EGR1, CTCF, HNF4A, ATF3, SMAD3, SIN3A, FOXM1, CBX3, ETS1, BMI1, CDK8, AGO1, EP300, AFF4, RELA, DNMT1, ELL2, GATA3, TAF3, TEAD4, SRF, ZBTB17, BCL3, PBX3, MAX, ARRB1, PAF1, ALKBH3, ZBTB33, RAD21, SIX5, TAF1, MYC, CREB1, KDM5B, FOSL1, TCF12, FOXA2, SP1, FOSL2, TET2, NME1, XBP1, RNF2, SOX9, USF1, FOXA1, ICE2, ELK4, CEBPB, ETV4, YAP1, ICE1, AGO2, ELF1, H2BC21, GABPA, ELL, TCF7L2, EED, TP53, BHLHE40, AR, YY1, E2F6, DAXX, JUN, MECP2, REST, NR3C1, RING1, KMT2D, LMTK3, HSF1, SMCHD1

Column: 13073_2017_464_MOESM1_ESM.xlsx-Table_S3-Table_S3_Cell_type_specific_genes_and_potential_driver_genes
Caption: sequenced cancers in The Cancer Genome Atlas (TCGA)) for seven melanoma samples (Additional file **1**)  Supplementary Tables S1–S12. (XLSX 427 kb)
Genes (1184): PKN1, CDKN1B, ADAM15, SMURF2, MAGEB1, YES1, STIM2, KAT5, CCL21, ZFP28, S100A1, CD40, PRKAA1, EGFR, ERBB3, SIRT1, BAK1, PDCD4, NDN, MRTFB, MRPL28, NT5E, ABCC8, TDG, ALDOA, GADD45A, S100B, PSIP1, MAGEB6, PFKFB3, EDNRB, NCR1, HAS1, KCNH2, RAD51, MAGEH1, THAP5, STAT5B, MLH1, GNA13, PERP, F3, CCR10, CD14, RAB27A, IRAK1, PARP1, ARSL, CSMD1, SOX17, PTGDS, FGFR1, FAT1, IFITM3, ADAM17, HOXD3, CD7, BMP7, SKIL, IFNB1, SOX11, ARF6, ATF6, IL15, ITGB1, ME2, EPHA2, PTAFR, ORAI1, PYCARD, AOC3, POLH, NGFR, TGFBI, NFKB1, CLPTM1, PTK2, LEF1, POSTN, NOTCH1, ADM, GPC3, IL24, ICOSLG, SHH, GNAS, KISS1, MAGEF1, STX17, ANKK1, MMP1, GDF15, SRSF6, CASP4, IL2, PANX1, CASP1, SLC1A5, THBD, ATF3, IFNG, MAGEC1, MAGEC3, LGALS1, SDCBP, SERPINF1, PPP3CB, PLD1, NTN1, POT1, NME1, CCKBR, FCGR2B, STK11, YAP1, JAM3, MYH10, BRMS1, ALDH1A1, CD47, CXCL8, ERCC1, ELP6, HNRNPA2B1, TGM2, DOCK3, ANGPTL1, HTRA2, MARK2, NCK1, CRYBG2, GPR18, MAGEA4, MMACHC, AXIN1, RALGDS, POLN, SERPINE1, THBS1, TNFRSF9, KCNN3, DPP4, ABCG2, IGF2R, BRCA1, ABCB1, VTCN1, CDC42, PAX2, OGG1, DHCR24, RET, ERN1, CDK8, GAB2, MAPK13, GSDMC, MAGEA6, ANGPT2, HLA-G, GJB2, MGAT5, NOTCH4, FTH1, LAMA4, TNFRSF11A, EIF4EBP1, TFAP2A, PTPN11, EHMT2, PIK3CA, NEDD8, NIBAN2, BAD, ADRB3, BCL2, RNASET2, MTAP, ACD, AICDA, CD63, RIGI, CSPG4, MITF, TNFRSF10A, ANXA5, BCAR1, TNF, AGTR1, CXCL9, XRCC1, NQO1, RACGAP1, MMP8, NTF4, ADAM7, HSPB1, LTBP2, CD9, RHOC, GPR143, IRAK4, RAP1GAP, RB1CC1, ID1, IL6ST, KCNH5, DKK1, TNFRSF1B, TFG, E2F1, EFS, ADAM29, IFNAR1, FABP7, NFE2L2, IGF2, GPM6B, DMBT1, MCM2, AIMP1, RHOU, NES, CDH2, NBN, PIN1, TSPAN8, PSMB9, MAVS, ALCAM, TFPI, SP1, TNFSF14, AMFR, NODAL, NTF3, P2RX5, B2M, S100A6, PHGDH, B3GAT1, ABL2, MAGEA9, GSTT1, SQSTM1, TERT, ATP1A1, PSMD9, CDKN2A, IL6, GPNMB, CIP2A, RB1, NFATC2, FN1, P2RX7, MACROH2A1, NR1H2, RPS27, VWA5A, LZTS1, IL23A, SDC4, CXCR1, TRH, CD86, ABCC1, CTSL, MAGEA3, CRH, TRPM1, PNN, NLRP1, ZAR1, DEFB4A, ARMC9, KRAS, L1CAM, UCHL1, CDH3, CDKN2B, LUZP4, TRRAP, FOXO3, XRCC6, F2, SPHK1, TPI1, HDAC6, BMP4, RAB7A, MDM2, BLOC1S4, CTTN, CTNNB1, GSK3B, MED1, ATF2, ABCA12, RASSF1, SKP2, SCNN1D, PDIA3, MAGEA8, H2AX, BAP1, ZFP91, F2R, WNT5A, CKS1B, TP63, PRAMEF1, MAGEA11, RASSF6, HMMR, WWP2, EPOR, CAPZA1, CDH7, SESN2, PEPD, ADGRG1, MSN, ADIPOR1, MICA, DEK, KDR, HLA-E, TRPV1, MSH6, SLC2A3, LTA, MAGEB6B, CCR6, XAGE1B, LGALS9, NPM1, IL1B, PRKCB, PDGFRA, SKI, NRAS, HINT1, HAPLN1, FLT1, PALB2, ABCB8, ATM, GC, ETV1, ITGA2, DST, GNRHR, APAF1, APP, CCL3, ISG15, SATB1, CD99, CASP8, NF1, TBK1, CALR, CCR5, MAP3K7, SPANXC, DEFB103B, PRKCI, MCAM, ODAM, JAK2, PAGE5, PDE5A, VCAM1, FST, KIF5B, CD151, TNFSF11, TGFA, CD80, IL10, ERCC2, DEFB1, TAPBP, TRAPPC1, PTHLH, CXCL1, MMP14, FHL2, SPANXB1, FOXP3, ADORA2A, SLC5A5, CCN1, TCF3, ADAM10, CDK6, SLC67A1, OLIG2, TRA, FANCD2, LDHC, CHI3L1, NR3C1, S100A10, HMGA2, GAS1, WNT3A, COPS5, IL18, SNRPE, NACC1, AGER, EYS, LAMP3, MAGEB3, PMEL, FAS, ARHGEF10L, LCP1, MMP13, HSP90AA1, NUCLEOLIN, DENND2D, LXN, KIDINS220, PMAIP1, TNS4, MELTF, GRM3, PRMT6, DMD, PWWP3B, MIA2, TRIB2, CTSB, HSPH1, CRIPTO, TSPO, AXIN2, NCAPG, RHOA, ULBP2, MAP1LC3A, GDNF, RIN1, RAN, ADRB2, ARL11, HPSE, ALOX12, IDO2, FANCL, TSC2, CXCL12, CCR7, PDCD1, ERBB2, VDR, TERF2IP, MXI1, VEGFA, ITGAX, GHR, XPO1, TAP2, FXYD5, FOXA2, TNFSF10, NOS2, PXN, CTCFL, BAG4, MAP2K2, CCND3, THY1, CADM1, DICER1, NOX4, MKI67, DCT, SLC9A1, FLNA, TYRP1, TFPI2, GLI1, HAVCR2, CD82, RRM2, ITGAM, STAT1, G6PD, ELP5, ICOS, MAGEE2, TBC1D16, MMP19, BARD1, BSG, IGF2BP3, TMSB4X, LGMN, PPP1R15A, ADORA3, MAGEA12, PCNA, PNPT1, LDOC1, CTNNBIP1, TLR2, HMOX1, CHEK2, CDK2, MMP3, MAGEB18, PARK7, MXD1, PHB1, CAPN3, SNAI2, DHODH, CD28, LDHB, TIMP3, SERPINB5, ING4, ID2, PPARA, IFIH1, TXN, EDN3, ARHGEF17, CASP10, PI3, BCL2A1, CXCL10, ITGA4, CYLD, CD274, DLK1, NONO, TTK, BID, TLR3, RASSF10, KIF20A, CCN4, GNAZ, CST6, ERBB4, SNAI1, KITLG, STAT5A, HOXB13, IL19, MGAT3, F10, SOCS3, SYK, PEBP1, MYC, EIF4E, PDPK1, CDH5, NF2, CTBP1, RPL23A, PRDX1, GBA2, INPP4B, DBF4, ILKAP, CCN2, IL1A, GPX1, PLA2G6, EIF2A, TRPA1, DSG2, PDGFC, WT1, MIF, SMARCA4, TNFRSF10C, PXDN, CHD5, MSX2, PIAS4, RRM2B, TOP2A, PRAME, TRPM2, LTBR, SOX2, VWF, IL12A, B4GALNT1, SECTM1, TBX3, CTAG2, GSK3A, MBTPS1, CDH1, GNG10, MAGEA1, RUNX2, TP53, APEX1, PPP6C, FYN, RHOJ, IRS1, IGF1R, LLGL1, IFNA1, EEF2, ITGAV, HLA-A, FOLR1, GSTP1, TACR1, SRGAP2, EPAS1, LRAT, ARRB1, MAGEA2B, CCL20, TNFRSF19, VEGFC, XPC, TJP1, CCL17, PROM1, ENO1, RCC2, IGFBP4, UCN, CD40LG, PPM1D, PLK1, VEGFD, ING1, MAGEA2, GLS, NOG, XPA, CRP, ANTXR1, MAP3K9, MAGEL2, ITGB5, CSK, MAGEB10, IFIT1, TRO, HOXB7, PLXNC1, PRMT5, LAMP1, PTGER1, DKK2, ITGB2, SMARCB1, HAX1, BRAF, EPHB6, IGF2BP1, TFRC, RMI1, INPP5J, CD8A, SLC2A1, DOCK10, GLI2, BAGE, PDCD6, TGFB1, HOXC13, BRCA2, DGKA, RBM3, APBB1IP, CRYAB, VTN, MIB2, MAPK8, CLDN1, PPP1CB, EIF3F, CCR9, GH1, ANXA9, SFN, NGF, TYR, SLC45A2, TK1, ACTN4, RNH1, MIA3, ERCC6, HHAT, ERCC5, AMOT, MX2, CDK4, VPS33A, SUPT7L, GRIN2A, MIA, ASIP, GSTM1, CDC25B, RARB, MAPK14, STIM1, CANX, GLO1, RACK1, SDC1, AXL, NUAK1, CCND1, CYP24A1, CD44, FLACC1, DDX43, GNA11, PBK, PHF19, EDN1, MC1R, NEDD9, DDIT3, FTL, BAGE3, NCK2, COMT, BIRC5, CCL4, MAGEB2, NRCAM, PDE2A, ANXA2, PRKCA, GAB1, NSMCE3, MAGED4B, PRKCE, PAK1, EPO, HAS2, RGS5, APC, MFGE8, AIRE, AKT3, XRCC3, CDK11A, MAP2, KAT2B, WLS, NDUFS6, DDX11, MERTK, SLFN5, SF3B1, ABCA5, TET2, NRP2, GJA1, IL6R, BIN1, PAEP, VCAN, HNRNPK, NAGA, PTEN, ITCH, SCN8A, GNG2, CDK10, MAGEA9B, PRKDC, PAQR3, KLF6, NQO2, SELE, RRM1, GBP5, MMP2, FASLG, CXCR4, WEE1, TIMP1, TLR7, IRF4, IFI30, ESR2, TP73, ERCC4, RAD50, GRM1, IFIT2, HPS6, SOCS1, KLRK1, NOX1, CTSK, FPR2, ZNF654, SRC, HAS3, AKAP12, TOP3A, BAGE4, CAT, RND3, MAGED1, NCOA3, SFPQ, ADAM12, LEP, PIGU, KNL1, CIITA, STAT3, TFAP2C, HMGA1, TRPM8, BMI1, PRDM2, CD163, KIT, KL, BLM, IDH1, MMP16, RAD18, ETS1, ERCC3, MAP2K1, RASEF, EXO1, CNTFR, E2F3, INHBA, GAS6, SMARCA1, DLC1, LAG3, JAK1, LAMC2, SETDB1, SNCA, BCL2L11, MAGEA10, TYMS, MRTFA, OTOR, BIRC7, GNAQ, DNMT3B, LUM, HDAC1, HK2, CCND2, LDHA, TNFRSF10D, IL9, ECM1, SDC2, FGF2, PLEK2, HIF1A, MMP7, EZH2, IFTAP, AIM2, NTSR1, ADAM9, CCL27, CASP3, RPS6KA3, OS9, SMARCA2, NAB2, ELN, TLR4, ITGB3, NTRK2, HLA-DRB1, MAGEB4, CAV1, MBD4, TSG101, PRKAR1A, RUNX3, ANPEP, ADRB1, P2RY1, NLRP3, CCNA1, STAT2, ESR1, YBX1, NR4A2, TMC8, PRKCD, PDK3, BAGE5, BIRC6, DROSHA, TLR9, PAX4, HNRNPD, PGC, SMAD7, MLANA, MDM4, MMP9, LIF, ADAMTS1, LOC100533997, EGLN1, FLI1, IMP3, CXCL3, PLAU, CD34, CLDN11, RAD54L, NR4A1, ATRX, CD226, PRDX2, MTOR, JUN, HES1, GALNT7, FLOT2, HDGF, BMP2, GMPR, HMGB1, ROR1, PTPRD, DDR2, DHX58, FANCC, EGLN2, BCL2L1, IGFBP2, KIR2DL3, ANKRD36B, CDKN1A, CBX7, TRPV4, COL4A1, PLAUR, GAPDH, ING3, CLU, CXCL2, PTTG1, CFL1, FBXW7, XIAP, HOXD9, ABL1, CCL2, NRG1, DNMT1, RAF1, MAGED2, TRIM16, CFLAR, MET, TOP1, MAGEE1, MAGEB17, AKT1, HSPA5, MCL1, PPARG, NFKBIA, FPR1, NRP1, CYP27B1, ITGA3, SSTR2, TAP1, CUX1, CD200, PAX3, DIDO1, TWIST1, MEN1, TNC, APOE, GZMB, ZEB1, UBE2I, FLCN, MAGEB16, CTNND1, IGF1, PPARGC1A, CEACAM1, SERPINA3, BRIP1, PAK2, FLT4, IGFBP3, ERAS, CCNE1, FRZB, ITGA5, JAK3, IDH2, MAP3K14, MAP3K5, ETV4, TBX2, ERRFI1, CASP2, FCRLA, CAMLG, FKBP5, TRB, NID1, FGFR3, HRAS, HYAL2, RECK, MAGEC2, CD36, ABCB5, HSP90B1, LGALS3, MCM3, MS4A1, LAMA5, VIM, ABI1, IFNL1, SERPINB9, WWTR1, IGFBP7, LEPR, PDGFA, SOX10, NTRK1, ILK, ASAH1, KEAP1, GAPDHS, PTGS2, CLPTM1L, PADI6, C1QB, CARM1, FCRL1, MAGEB5, STMN1, PTPA, LRRK2, S100A13, PTCH1, SPARC, ACO1, PGR, CD276, ARHGEF2, NTRK3, POMC, SRF, HGF, CD81, CTNNAL1, P2RY2, PVR, MYO7A, C1GALT1C1, XAF1, CHAF1B, FGFR2, ITGA6, RAC1, GCLC, ERAP1, PIR, NOTCH3, HRH2, SSX4, PTP4A3, CXCR2, HSF1, EGF, SPP1, PIK3CG, EZR, TNFRSF10B, KDM5B, CXCR6, SOX4, PHIP, IRF8, SPRY2, SOX9, DDB2, CHST10, PADI4, PHLPP1, MUTYH, CDH13, KCNK9, FOSL1, DKK3, MAPK1, RAB38, ROBO3, BAX, KDM1A, RAPGEF3, TYRO3, IDO1, TCF7L2, ATG5, CCL25, MME, ADAMTS18, MGMT, AR, RAB8A, CTLA4, EP300, CUL1, FAP, HLA-C, PLXNB1, ERAP2, REST, ACTRT3, ADAMTS4, FOXD3, POU3F2, DRD2, IRF5, EIF1AX, MSH2, ENG, GPI, ICAM1, RGS1, HSPB8, TTC4, WNT3, CEACAM5, RYR2, ARNT, CEP350, RELA, CLEC4C, GNB1, PGF, DUSP6, MAGED4, XRCC5, CNR2, XBP1, CTAG1B, TCF21, CREB1, BAG3, PDPN, RASGRP3, OCA2, ARHGAP35, FTO, ARL6IP5, CASP7, MAPK3, TIMP2

Column: 13073_2017_464_MOESM1_ESM.xlsx-Table_S3-Unnamed_2
Caption: sequenced cancers in The Cancer Genome Atlas (TCGA)) for seven melanoma samples (Additional file **1**)  Supplementary Tables S1–S12. (XLSX 427 kb)
Genes (2044): E2F3, PAK2, LGALS3, FASTKD2, LIMK1, CADM1, PDLIM4, FER, SEMA4F, PPP2R2A, TSHZ2, DCD, RHO, PKM, PIK3R1, ACTBL2, TFF1, SFRP1, KDM6B, PTN, LDHA, MAGEA11, SLC22A3, PER1, BAIAP2L1, HES1, RBM3, FZD4, PAK6, SLC45A3, EZH2, CLVS2, FAM110B, TGIF2LX, EPHA10, MME, NLK, IGF2BP2, DNAH5, AGK, PRMT9, YAP1, ATF3, CDKN1A, AKR1C3, SMURF2, IFNA1, SIGIRR, CTBP2, LDHD, PAG1, TRPM2, RXFP1, TRPV6, PRDX3, BRCA2, DNAH12, TBK1, CAVIN1, ERCC2, TBC1D3B, ATF6B, EIF3B, TNC, PPID, ALDH1L1, APC, HSD17B11, WASF3, ETV1, CMKLR1, RPS21, CYP24A1, FOXA1, PIAS1, CCR9, NOL10, IL17A, RNF5, PPFIA2, HEXIM1, MMP1, RELA, SPP1, CYP3A4, INSR, SKIC2, TNFSF13B, ATAD2, MAPT, TRPM7, HHIP, LRRC26, MUC2, ACOX3, NFE2L2, AQP3, NCOA4, GREB1, STS, VAMP8, LZTS1, WNT3, DBP, COX18, PRPF6, NDRG1, TFPI2, PTTG1, NBL1, PPFIBP2, THOC1, CTNNA3, GPR137C, DVL1, HELLS, AIFM1, KLF6, LCT, PCGF2, PPP1R15B, GPR143, CYP1A2, XRCC2, DNMT3B, SQSTM1, IFNA2, CNNM2, UCHL1, PRUNE2, MARCHF8, CTNND1, ADIPOQ, SLC7A6, TLR9, OXER1, MAP3K8, HK1, SRC, HSD17B4, PKD1, AGPAT1, RCBTB2, MAPK14, CCDC62, RPS6KA5, WT1, EBF2, MED12, CASP5, MYL9, XIAP, CD82, HAS2, PRKDC, H2BC1, NDUFA13, HRAS, IL13RA2, CDH5, AOX1, SLC67A1, TGIF2LY, SLC39A6, SOS1, TP53INP1, SULT2A1, GLI1, STMN1, AGR2, KLK11, THEMIS, ACHE, PCTP, PTGER4, AR, IGFBP1, OR51E1, ADRA1A, CSK, WNT7B, E2F1, TMSB15A, PTPN6, ADAM10, EFNA1, TEK, DNAJC5, NAT2, ZGPAT, EGLN1, SHH, SPRY4, VAMP5, PAM16, ALPL, PDCD4, MMP26, UCP2, GNA13, CPD, BIRC7, VEGFD, UHRF1, BAG5, TLR4, NKX3-1, SND1, CENPU, MICB, FMN1, FASN, RAPGEF3, LPL, PBK, RGN, LMO1, MAPK1, ODC1, EP300, TSG101, ARL3, HOXB13, PIK3R2, CTAG1B, PLA2G4A, PIM3, CAMK2N1, FDFT1, DSC3, SPARC, SDC2, XAF1, SPATA19, NAAA, TSPO, CXADR, PMEPA1, NOS2, BIK, S100A9, MARCKSL1, CST6, TP53, EIF4E, LPAR2, TNS3, ADAM12, UGT1A1, CCNA1, DLG5, ABCC4, CASP6, STYK1, ERGIC1, B4GALNT2, DEGS1, SESN1, NBN, CYP19A1, NIPSNAP1, SLC2A4, SPARCL1, MRM3, KRT8, POSTN, MSR1, TMEFF2, RUNX2, TCF7, GOLPH3, CD200R1L, P2RY1, TMEM123, RNF20, DKK3, DDHD1, CD24, CREBBP, IL6R, ISG15, LRRN2, INHBA, OLFM4, CNTN1, MTNR1B, IGFBP7, SNAI1, SIX1, EPHB2, FXYD3, STK26, ACKR3, MUTYH, GUSB, BORCS7, KCNRG, NRG4, PRKACA, MRC2, BIRC3, BIRC2, CARM1, RGS17, GOLPH3L, SREBF1, P2RY2, XRN1, CCN1, FSCN1, ADA, ELOVL7, SFXN2, PSMC6, SMAD4, CIT, TTC7A, AFG1L, BARD1, GRN, ESRRB, DOK2, TGFA, FGG, PML, SEC62, KLK15, PSIP1, KLK10, LIN28B, HES6, CEP290, FHL2, CCKBR, MBD1, ID4, COMMD1, NRBP1, RREB1, SELENBP1, SLC2A4RG, ACTR1A, HJV, BRIP1, GATA2, CUL4A, SSTR1, NGFR, MAPKAPK2, BTG1, MVP, IL7, NR0B1, SRPK1, ITIH4, GSTT1, GRHL1, CYP7B1, PRKCZ, WFDC1, NDRG2, VDR, RARA, CASP1, PTGS1, RICTOR, SETD7, COL1A1, KLK3, ALOX5, NDRG3, CILK1, TLR1, PPP2CB, SP3, PAWR, ORAI1, GLG1, CCL11, TRPM8, SHMT1, DICER1, RBL2, LPAR1, LEP, RECK, JAZF1, COP1, PTGES, SOSTDC1, CASP10, SLC30A4, CCND2, SERPINC1, CSF3, CD55, SLC18A2, SHBG, CD74, ZFP42, ADAMTS5, S100A7, NASP, KLK5, TMF1, CTNNB1, NTF4, FGF23, TGFB1I1, PTPN12, SRMS, HK2, IGF2BP3, AURKA, HSD3B2, CBL, MYC, ARFRP1, TAC1, HOXA10, NFKB1, ENO1, AFP, DSG2, CYP27A1, ZBTB7A, CXCR4, ITLN1, FABP4, LRP1B, SPINT2, TBXT, TLR6, HGF, FKBPL, NUPR1, CLDN7, MT-CO1, CCNG2, WNT5A, CRABP1, FGF10, GHRL, KDM4C, GPR158, CACNA1D, EPHX1, BATF2, FOSL1, EGR3, SEC14L1, PLAU, SUMO1, FBXO5, STMN3, SMAD5, SMARCC1, ADAM19, MDM4, TLE3, TLCD3A, JAG1, CASP8, NPY, PRC1, CD14, TNFAIP3, MCM2, PROM1, ELK1, PTOV1, CPNE3, SELENOP, TSPAN13, RAP2A, GHR, ANXA7, COX6C, PPP1R13L, VHL, PHLPP2, EPB41L3, SULT1A1, PTK2, BAG3, DCC, EAF2, SALL3, HSP90AA1, ADGRE5, GNL3, TGFBR2, SCNN1A, CTSL, PARK7, ETV4, CEACAM21, LHCGR, RING1, RAD23B, PIR, ARRDC3, ERGIC2, IL6, EEF1A1, CDH2, VCAN, KDM5D, PALM2AKAP2, GNA12, ARFGAP3, NCOA3, ADRB2, BMP1, FGFR3, MAGEC2, TRIM68, CXCL5, MST1R, LENEP, EPO, ANXA13, AGO2, MTOR, HSD17B1, MDM2, PIK3C2B, APOE, AQP5, SCGB1D1, CD274, RALA, NR3C1, RUVBL1, GATA5, DKK1, IGFBP2, KDM5B, MET, CHI3L1, TSBP1, SPRED1, TPT1, RRM2, KL, DPM3, SENP1, CD180, EIF4B, C10orf95, KCNN3, CFTR, NPBWR1, CUL1, SAA1, SP8, CCND3, PTPRK, OAS1, SERPINB10, GADD45A, YY1, DMTN, PRSS55, UXT, CLCA2, HEPH, RABGEF1, PKP1, ZMYND8, NEU3, ELF5, CTLA4, HTATIP2, BOD1, RXRA, XRCC3, CDKN1B, SIRT3, CISH, C2, AFM, CXCR3, NOX4, RLN2, AMD1, GMEB2, SMAD1, TNFSF11, ATP9B, MSH3, CALR, PAGE4, SARDH, MTSS1, CTTN, TBC1D3D, TRMT11, DRG1, SULT2B1, DDX53, WNT3A, HMOX1, HSPA5, NODAL, BAG1, LMTK2, REPS2, RNASE9, CHTF8, CCL2, LGR4, ITGB8, TM4SF1, SKP2, BIRC5, IBSP, CCR1, NUDT10, KLK6, SLC22A1, NR4A1, PTP4A3, PTGER2, KLK1, BTNL2, CHMP5, PYGO2, PDIA3, HRH3, RSF1, PMS2, EN2, CHIT1, SST, CYP2R1, NES, CSAD, AHR, MMP2, CRK, MAPK8, TSEN2, SLC5A8, MMP13, HSPB1, TP53AIP1, LDHC, CXCL10, HCRTR1, VEGFA, JAK1, PTPN11, GFI1, HSP90B1, NOX1, MTA1, CXCL8, INSC, PRKCE, TYMP, RAC1, TBC1D3, ABCB1, MSH6, HPSE2, MAOA, ADAMTS9, HOOK3, GH1, NUP62, PKHD1, NEDD9, CWC22, IL17F, RASL11A, CHAF1A, KDM3A, CDK5, CD44, ABCB5, SOX9, FLT1, GRIK1, DOK3, COPS5, CYP2B6, QRFP, EDNRA, DMAC2, RAD54L, SERP1, CIP2A, EXOC2, IFI16, E2F2, PECAM1, GLB1, SMAD7, HSPA1B, PBX3, TSN, PPARA, POU5F1B, TNFSF10, TRIM8, CUEDC2, WNT11, VIPR1, PKD2, GNAS, LRP5, SYT7, ACTN1, ERCC6, SOCS2, KLK14, EIF2S1, CDH13, HSPA1A, IL6ST, GNGT2, FLAD1, PDCD10, PLA2G2A, REST, DCST2, TIAM1, INS, MOB3B, CYP11A1, TNK2, NUCB2, NXN, CCR2, IGFBP4, PRKACB, APEX1, CCAR2, TRPC6, GNPNAT1, KLF8, SLC43A1, CST3, NOTCH1, GSK3B, PTPRU, E2F5, MAP3K7, SEMG2, TUBB3, TMPRSS2, TXNDC16, F2RL3, CRY1, CD36, EPHA1, NFIB, ADNP, FBN1, RMDN2, OSBPL2, STEAP2, PHOSPHO1, MUC4, SPINK1, WWOX, PPP1CA, KDM4A, CDC37, ADCYAP1, GSTM1, PLEKHA6, NUDT11, MTDH, AKAP12, PFKFB4, ITGA7, HOXB3, ADORA3, MTRR, ATG5, TP53BP1, CRP, DNMT1, DOCK2, DPYS, TACC2, RNASEL, PTPN1, TAGLN, CXCL14, IFNG, RPS27A, TBL1XR1, KLRG2, ITGAX, CCR5, KMT5A, GLOD4, NFKBIA, PALB2, AKT3, ADAM15, TPM2, AKT2, PMVK, ACKR1, RB1CC1, PRAC1, FLI1, LHB, TFPI, ADIPOR1, USP9Y, TSPY1, CD9, WHR1, SEMA3E, OPHN1, MLPH, CEBPD, BMX, GCNT1, STAT1, AKR1C1, PRKD1, CCNB1, NAMPT, S1PR3, UPK2, ASCL1, HNRNPA1, RUNX3, KAT2B, SIDT1, CNR2, FYN, PRL, JUN, CAPN1, SOD1, GSTP1, PREX1, ITGA2, EHBP1, FGF2, CKS1B, SIK2, EPHX2, STYX, TP63, DCST1, CAV1, GLCE, CYP3A5, ACTC1, IL24, LAMC2, GC, MAPK8IP1, CXCR5, GLI2, EGR1, ACSL4, SCD, MX1, FOXP3, GGTLC1, PMAIP1, ZNF652, FLT4, SH3PXD2A, KIF11, ESR1, VIP, CIC, NTSR1, IL27, RXRB, TLR3, ATM, PCSK6, ACAT1, RAF1, PARD3, MMP8, NME1, LDAH, ERBB3, PIN1, RELB, YBX1, ITGB3, MUC6, HOXA1, IMP3, CHL1, PTK2B, DAB2IP, HLA-F, CABLES2, MTHFR, KLF5, CEACAM1, ABHD16B, CHRM3, PEBP1, CERS2, IMPDH2, HAMP, EPHA2, STAT5B, HINFP, HEXA, SOCS3, SLC50A1, KIF2C, SSBP2, SPHK1, RHOA, TBC1D3F, SCG2, MECP2, SSTR4, CYP17A1, DTYMK, ABCE1, IGSF8, ZBTB33, CDC6, PARP1, CMTM5, MICAL2, PSAP, THBS2, MMP14, GEMIN4, CCR6, WWP2, TBX1, COPE, ADGRF1, FOXO3, DEFB1, CXCL12, HSPG2, SCARA3, HAGH, CEP57L1, TP53I3, MTUS1, FCGR2A, ANGPTL2, FOXM1, EFNA3, MCL1, MAP2K5, XRCC1, EPHB4, IGFBP3, CD151, PIM1, PURA, IL11RA, TRAF4, MGLL, PLK4, ALB, ADAM17, TXNIP, SPANXD, F12, CRYBB2, LARGE2, CBX7, GCNT2, BRCA1, MAL, NGF, SHROOM2, PDE4D, CELA2A, PRKAA1, ACVR1B, XRCC4, IKBKE, CASP9, ADM2, HNRNPK, HPN, KCNK2, ETV6, LRAT, CHKA, GHRH, MLH1, SPHK2, GDF15, TDRD1, CCND1, PA2G4, MDK, PAK4, APLN, RALBP1, AGER, ADRA1D, PDGFRA, IL25, TGFB1, RHEB, SOX2, UPF1, JAK2, LRP6, SUFU, EXOC8, IL1B, PI16, ZMPSTE24, PSCA, HEY1, TCF3, ADAMTS15, SGK3, PCDH17, CLDN1, PXN, MT-CO2, NR1H3, GPER1, BMP5, IGF2BP1, THADA, BAZ2A, GNMT, HBP1, CCDC178, MED1, TNFRSF10B, CDYL2, GAPDH, DDC, CNR1, CCN4, CXCR6, SIRT1, BLM, KDR, ANXA2R, MYCBP2, FARP2, ENG, TFDP3, RACK1, NR1I2, SOCS1, ALOX15, APP, SSTR2, FUS, PSMC4, ALKBH3, CYSLTR1, MCAM, KIT, NPY1R, MAZ, PDLIM2, GJB2, NR2F2, BAD, TNF, LTF, USF3, UCHL3, LATS2, RFX6, TIMP4, POLI, FSTL1, LGI1, TGM4, LPCAT1, VEGFC, MEN1, TSHZ3, ESCO1, MPO, NUCKS1, NANOG, SORD, BMPR2, BCL2, SPAG9, PTP4A1, PRLR, ACOXL, STC2, DDIT3, TH, GOLM1, ZEB2, DNMT3A, DUSP1, TXNDC5, GLS, SEMA3A, SFTPA1, F3, CAMKK2, CCDC181, ZNRD2, RPS6KA3, PRPH, MAGEA4, TNFSF15, PPP3CC, TPI1, SCN2B, KIF3A, KLK13, SLCO1A2, FGFR4, ZFHX3, DDIT4, HLA-A, FGF8, DEFB104A, BOC, HDAC6, QKI, SSTR3, IRX5, PDE4B, MYB, BBC3, PCDH11Y, SRCAP, PLA2G7, MELK, RBL1, CDK6, CAPN10, CPT1A, LEMD1, JUND, HLA-DQA1, TRDMT1, RARB, DACH1, PCDH8, SCARB1, H2AX, TNRC6B, JPT1, EBAG9, ENTPD5, KPNA2, MUC1, SFRP2, PHLPP1, SLC41A1, CDKN2A, EPHX3, NOTCH3, ZBTB7B, ASAH1, WNT1, AZGP1, BNIP3L, EGFR, PRKCA, CHD1, ID3, PPM1D, XPC, NR2C1, HIPK3, STK25, KCNMA1, DLX4, MAP1LC3B, AKT1, ERRFI1, SDC1, PON1, HDLBP, DUSP3, PIK3CA, PLG, PTHLH, AXIN2, KEAP1, CAT, ACVR1, ITGAV, GPNMB, CDK5R1, GLIPR1, PGR, ADAM9, ATF4, OGG1, SKAP1, ITGB1, FGF9, CDC25C, KIF6, AKR1C2, CTAG2, BDKRB2, MAP2K4, KIF13A, BUB1B, ABI3, ERBB2, CSMD3, TRIM31, SPINT1, NRP1, PAX6, TACSTD2, CDK2, BCL2A1, SCGB1D2, KRAS, SMOX, MBOAT4, ANG, PELP1, DPP4, TBX5, CALCA, PKIB, CHEK1, HTR3B, DNM2, SLC36A4, IRS1, GPX1, SLC16A7, PDZD2, ANXA1, POLR2A, MKI67, BLTP2, HBEGF, CYP27B1, SPOCK1, CTSB, CYS1, PLK1, USP7, PDGFD, CDH3, EPHA3, PPP2CA, CYP4F8, KHDRBS1, DHX35, STX1A, NPSA, SERPINE1, ARRB2, TPX2, MYO6, WWP1, EEFSEC, GNRH2, BOK, RAMP1, HINT1, CHUK, CDCA3, GUCY1A1, SCN9A, EPOR, SPICE1, IRX4, SHC1, AP2M1, MMP9, INTS6, NT5E, CRISP3, MMP10, NPPC, EIF5A, ADIPOR2, SHCBP1L, UBIAD1, LAMA4, CALCR, LOX, TRPS1, LPAR3, GADD45G, RPTOR, ESRRA, TFAP2A, TGFBR1, CLPTM1, CXCL16, SPON2, SUPT20H, COL18A1, IL17RA, PDE11A, IFNB1, DCDC2, POLB, PIK3CB, SYNJ2, ITGA5, SEPTIN6, IL17RD, TNFRSF10D, BMI1, WWC3, BAK1, TMPRSS6, CDKN1C, HSPD1, GNAI2, ARL11, IGF1R, CEP57, ZNF608, PTPRZ1, PFKFB2, TGFB2, TRPV1, SYTL5, HIF1A, MED19, PTPRR, MIEN1, KLK7, CD40, GRPR, NANOGP8, SOD2, DDX5, PRPF8, SCIN, LIN28A, CDK9, SERPINB9, TCTN1, BCHE, ADRM1, FZD7, ATP6V1A, GPR68, SART3, RPL19, ETS2, CMTM3, PTK7, IRS2, TK1, NF2, SFN, NUSAP1, ST3GAL1, NWD1, WDR5, NKX2-5, DPYD, ACP1, SOST, ERCC5, EPAS1, CEP152, FERMT2, GPX3, BMP7, DOHH, CIRBP, CREB3L4, IRF9, GRK5, ADAR, IGFBP5, CTNND2, CDCP1, CYP3A43, UMPS, TAP1, HIF1AN, TMED3, GAS6, LAMC1, PAX2, PCDH10, TFF3, KAT8, PEX14, TLR5, TNXB, ELK4, SPATA16, CXCL1, CFAP298, UAP1, FST, HTRA2, CCL19, EFS, UGT2B28, PYCARD, NQO2, TOP1, NUDT1, A2M, C4B, CLU, CLDN11, CCR7, F2R, LAMB1, RPS6KB1, TGFBI, HAVCR2, TOP2A, UBE2C, UTS2R, RNF40, NPM1, PPARD, NFKB2, MTHFD1, PLAUR, TOPORS, RETN, MAGEB18, IQGAP2, GHRHR, ANXA3, ABCC1, GPSM3, LPCAT2, MMP20, ERCC1, ANPEP, SERPINA3, ARG2, SIRT6, HSPB2, SREBF2, ADM, SLCO2B1, MSH2, NR4A2, MB, TPD52, SYNPO2, COL4A6, SMURF1, NOG, HLA-DRB5, HDAC1, TCAF1, CYP1A1, NEU2, NRCAM, FSHR, AMACR, CD302, SLCO1B3, FOXP4, AKAP4, HAPLN1, ANK2, RAD51, CTCF, AMFR, SKA3, LAMA5, ADI1, SATB1, ARF6, PCDH18, ALDH1A3, NAA10, S100P, FLNA, POU4F1, RUNX1, CDK4, ZNF217, ESR2, GADD45GIP1, ASAP1, C4A, TIMP2, CEBPA, SEMA3F, FGFR1, AMIGO2, BRAF, IL18, RNF19A, CDH11, IGF1, MN1, PRDX2, CDK11B, BTK, TNFRSF10C, MAGEA3, AMBP, ARMC2, ATG4B, ABL1, HPSE, ENPP1, ID2, PCBP1, WIF1, MAP3K5, IL1RN, SLC2A1, SEMA3B, SERPINE2, WRN, ANP32D, SOX4, DAXX, SERPINA1, TARP, FMOD, RND3, ANKRD17, CADM4, ZDHHC14, BCAR1, ZNFX1, ADAMTS1, ERG, IL10, PRAC2, NAIP, HTR1B, SPRY2, WBP1L, TLR2, KATNA1, SOD3, SYK, MT2A, SFRP4, MT3, MMP27, RB1, CNTN6, GPR39, FAS, FCGR3A, CYP1B1, RNF14, RGS2, RARRES1, NAA50, LPXN, DCXR, HOXD3, KLK4, CA9, ABO, H2AZ1, NR2E1, TTPA, LCP1, FABP5, BIN1, HDAC2, GNB3, DIABLO, S100A8, RGMB, MAP3K1, COMT, EGF, ALCAM, LIG4, HSPA8, CFB, CBX1, OSM, HSD17B2, BCL2L1, MGMT, GJA1, TPD52L2, NOB1, WDR19, LARP1, NAT1, CSDE1, ID1, PTK6, VCAM1, HMGN5, TMPRSS4, EZR, YWHAZ, TMTC2, DCAF8L1, TNFRSF11A, TYK2, EPCAM, SPOP, DMBT1, PDLIM5, SRD5A3, SMAD2, HLA-DRB1, MAK, OGT, ZEB1, GDF9, FXR1, ITGB4, AREG, CYP21A2, AURKB, LRP2, MMP12, TAF1B, DLGAP5, ZNF280B, SSTR5, SIAH2, GABRE, SKIL, PDX1, CRHR2, TYMS, GSTM3, TSC2, TRIM36, PARM1, CHGA, SDCBP, PCBP2, NEDD4, SELENOF, SET, TNFRSF10A, ELOC, CDC25B, SAMD10, MTRF1L, CTNNA1, ELAC2, AXL, ZNF366, CDC25A, PKIA, FOXF2, SMARCA4, CTDSPL, CREB1, CCHCR1, DAG1, CTBP1, HSPBAP1, USP2, PBXIP1, SLC39A1, ANXA2, ALDH7A1, SMAD3, KISS1, EMP1, NR4A3, KLF4, TBXA2R, FDPS, GPD2, FOS, BMPR1B, TBL1X, SNAI2, TNFSF9, ZNF132, FLII, TSC1, MCM7, INHA, NTSR2, ALDH1A1, CAND1, EDN1, CNNM3, PRKCD, B2M, DAB2, HOXC6, ZBTB16, CX3CR1, KAT5, AS3MT, CDK1, TERT, CDON, PDGFRB, GPRC6A, NR6A1, MTR, WNT16, FN1, AGTR1, EPPIN, LAPTM4B, ZAP70, HYAL1, ZNF512B, FBXL15, TGFBR3, APOL3, PTGS2, LFNG, LTB4R2, LCN2, HBA1, CSMD1, TGM2, IKBKB, PAK1, LCOR, TWIST1, TRIB1, BTG2, PSME1, SNX16, HPGD, EIF3H, ICAM1, MYEOV, UNG, PRKCI, PPDPF, HAX1, SGTA, NQO1, SPRY1, RHOC, PDS5B, VKORC1, BCL3, RASSF1, HSD3B1, TCF7L2, CBX2, FOLH1, IL16, KDM1A, RAD51B, SIM2, ARHGEF26, FRS2, IGF2R, PPARGC1A, IL1A, ZC4H2, UGT2B15, HMGB1, TNFRSF11B, RTEL1, PIK3CG, SRF, RAD9A, IL2, ABLIM1, FNDC11, ECE1, RCN1, TLN1, ABCG2, F2RL1, SP1, SRD5A2, UGT2B17, HLA-DQB1, SIRT2, DIRAS3, NLGN3, PPARG, SERPINB5, TUG1, MKNK1, ITPR1, PTEN, MARCKS, DDR1, EHF, ALOX15B, VTCN1, SLC68A1, KLK12, SRD5A1, ZFP36L1, GOLGB1, CCNE1, ZBTB38, MAP3K11, LGMN, EFNA4, IGFBP6, SLC5A6, NR2C2, ETV5, HMMR, PLCL1, NCOA2, WNT5B, CD164, CHEK2, CASR, UPF2, STAT5A, STAT3, ACAT2, NPR1, STAR, AMH, TP73, XAGE3, VIM, CGB3, MMP11, GNRHR, FOXA2, ROBO1, IFNK, IL15, CCL5, SPRED2, DPYSL3, PIM2, HMGA1, NOS3, ELAVL1, KAT6B, ACVR2A, TEAD1, SELENOK, LEF1, RASGRP3, PRKAB1, PBX1, KCTD11, CEBPB, LSM1, IL4, TMBIM6, VASH1, ANO7, CDH1, C16orf78, THBS1, TLR10, CRYM, SGPL1, OR51E2, EEF1A2, IGSF21, GSTA1, ALAD, FTMT, LAMB2, IGFALS, PROS1, KRT5, MMP7, CPA4, SNCA, BMP4, STAT6, RASD1, FASLG, EVC, GGCX, ROCK1, REG4, TIMP1, GLI3, ITGA6, FOXO1, VAV3, FAAH, CD59, CCR3, HOXC8, BSG, PLXNB1, TXN, NFATC1, TNS4, RASSF6, MID1, KDM5C, WDR77, ADCYAP1R1, JUP, HNF1B, CFLAR, BNIP3, MAPK7, SETDB1, APPL1, VIPR2, NIPA2, VCL, SPAG5, TRAP1, FGF19, TNFRSF12A, WASF1, HP, IGF2, TTC9, FHIT, PKP3, ALOX12, MUC5AC, PHB1, KLF11, EIF4EBP1, HOXB9, STEAP4, MAPK3, ETS1, ABCA1, MSMP, ARHGDIA, PTGFRN, RLN1, ARVCF, SH3GLB1, PARD6A, ACP4, SERPINF1, CX3CL1, SFMBT2, MAPK9, RCHY1, MIF, RGMA, CASP3, BMP6, SMAD9, ILK, ACP3, CCDC88A, LEPR, LGALS1, ACSL3, DHCR7, SLC7A5, AZIN1, MGAT5, ORAI3, AIM2, RAB5A, PSD, NCOR2, LIMK2, BAX, CENPF, LIMA1, SORT1, ENPEP, GLO1, PTX3, HIC1, RNF181, SLC2A2, APOB, CXCL13, CACNA1H, LIME1, RBPJ, TUSC3, KLK2, SEMG1, H3-4, ENPP2, ARRB1, ACTA2, VPS53, ZFP36, POU5F1, POLK, TSPAN8, THAP4, LSAMP, DHCR24, NOTCH4, GIPC1, ACE, DDR2, P2RX7, CTSK, MAGEA1, GSK3A, AGAP2, AOPEP, XPO6, NCOR1, STK11, PTGER3, TET2, BTRC, CCL18, RHOB, DSPP, SEC14L2, SCRIB, XRCC6, HEPACAM, MSMB, SPDEF, BTF3, CLIC1, MMP3, CD276, ST14, GZMB, LGALS3BP, UBE2T, FADD, MDC1, PRKD3, BMP2, CCL7, TIMELESS, TIMP3, VGLL3, EPHA5
